Paper: PMC10093134
Gene lists read by software from the paper's tables and supplementary files (Rummagene). Names were converted to human gene symbols, whatever the organism studied; row order is not kept.

Column: diagnostics-13-01318.nxml--Entry
Genes (8): A1BG AMBP APOA1 ERVMER34-1 MRS2 PTGDS SERPINA1 SERPINA3
